Paper: PMC9773466 (part 2 of 4)
Gene lists read by software from the paper's tables and supplementary files (Rummagene). Names were converted to human gene symbols, whatever the organism studied; row order is not kept.

Column: 40478_2022_1494_MOESM4_ESM.xlsx-All_Layer_specific_markers-Unnamed_1
Caption: whether six samples can identify conserved layer markers, we performed the Jaccard/Tanimoto similarity test [**4**]  Additional file 4: Table S3. The layer-specific markers found from our human postmortem Visium SRT dataset and the previously known layer markers
Genes (51): ADIRF, ATP6V1B2, BASP1, BCAS1, CALB2, CALM3, CLDND1, CLSTN2, CXCL14, DIRAS2, DYNC1LI2, ELAVL4, ENC1, ENO2, FXYD6, GAP43, HIPK2, HOPX, HPCAL1, KRT17, MAP1B, MAP2K1, MBP, MTURN, NAPB, NDRG4, NEFL, NRSN1, NUAK1, PAQR6, PCP4, RAB3C, RORB, RTN1, RTN3, SLC25A22, SMYD2, SNAP25, SNAP91, SNCA, SNCG, SNRPN, SPARC, STMN1, STMN2, SYN2, SYT1, TMSB10, TUBA1B, UCHL1, UHMK1

Column: 40478_2022_1494_MOESM4_ESM.xlsx-Layer_specific_markers_heatmap-Unnamed_4
Genes (5): PCP4, RAB3C, SLC25A22, SMYD2, SNCA

Column: 40478_2022_1494_MOESM4_ESM.xlsx-Layer_specific_markers_heatmap-Unnamed_6
Genes (7): BCAS1, CLDND1, DYNC1LI2, HIPK2, MBP, MTURN, PAQR6

Column: 40478_2022_1494_MOESM7_ESM.xlsx-AD_upregulated_1008_genes-Unnamed_1
Caption: 1,008 genes were significantly upregulated, while 14 were downregulated in AD samples (Additional file **7**)  Additional file 7: Table S6. The AD upregulated DEGs, downregulated DEGs, and the GO pathway analyses of those DEGs in our Visium SRT dataset. We also include the 14 published AD-related gene lists, the overlapped genes between 14 previously published AD-related gene lists and AD upregulated/downregulated DEGs identified in our Visium SRT datasets, and the Fisher exact test results in this table
Genes (997): A2M, AARS1, ABCA2, ABHD2, ABI2, ABR, ACO2, ACTB, ADAP1, ADAR, ADD1, ADGRG1, ADGRL1, ADGRL3, ADIPOR1, ADIPOR2, ADIRF, AGAP1, AGAP2, AGAP3, AIF1, AK4, AK5, ALOX5AP, AMD1, AMER2, AMPH, ANAPC16, ANK2, ANK3, ANKH, ANKRD40, ANLN, ANP32B, ANXA11, ANXA5, AP3S1, APBA1, APBB1, API5, APLNR, APLP1, APLP2, APOC1, APOC2, APOD, APOE, APP, AQP1, AQP4, ARF1, ARF3, ARFGEF3, ARHGAP21, ARHGAP23, ARHGAP35, ARHGDIA, ARHGDIB, ARHGDIG, ARL2, ARL2BP, ARL6IP1, ARL6IP5, ARL8A, ARPC3, ARPC4, ARPC5, ARPP19, ARRDC2, ATF4, ATN1, ATP1A2, ATP1A3, ATP1B2, ATP2A2, ATP2B1, ATP2B4, ATP2C1, ATP6AP1, ATP6V0A1, ATP6V0C, ATP6V1A, ATP6V1B2, ATP6V1H, ATP8A1, ATP9A, AUP1, AZIN1, B2M, B3GAT1, B4GALNT1, B4GALNT4, B4GAT1, BAG4, BAIAP2, BAIAP3, BAP1, BASP1, BBLN, BCAN, BCAR1, BCAS1, BCL2L2, BEX4, BHLHE41, BIN1, BLCAP, BOK, BSG, BSN, BTBD2, C14orf132, C1QA, C1QB, C1QC, C1QTNF4, C1R, C1orf115, C1orf198, C1orf216, C3, C5orf63, CA11, CA2, CACNA1E, CACNA2D1, CACYBP, CADM1, CADM2, CALM1, CALM2, CALM3, CALR, CAMK2B, CAMK2D, CAMKV, CANX, CAP2, CAPN2, CAPZA2, CAPZB, CASC3, CCDC6, CCDC92, CCP110, CCT5, CD14, CD47, CD59, CD63, CD74, CD81, CD9, CDC42, CDC42BPA, CDC42SE2, CDC50A, CDIP1, CDK14, CDK17, CDK18, CDK2AP1, CDK5R1, CDKN1C, CELF2, CELF4, CELF5, CENPB, CERS2, CFL1, CHD3, CHD4, CHD5, CHI3L1, CHI3L2, CHMP1B, CHN1, CHST1, CLASP1, CLASP2, CLCN3, CLCN4, CLCN6, CLDN11, CLDND1, CLIC4, CLIP2, CLIP3, CLSTN1, CLSTN2, CLTB, CLU, CMIP, CMPK1, CMTM4, CNDP1, CNIH2, CNKSR2, CNN3, CNP, CNTN1, CNTN2, CNTNAP1, COBL, COMT, COPA, CORO1A, CPE, CPLX2, CPNE6, CRELD1, CRKL, CRTAP, CRYAB, CSF1R, CSNK1E, CSPG5, CSRP1, CSTB, CTBP1, CTDNEP1, CTIF, CTNNB1, CTNND2, CTSB, CTSD, CTXN1, CX3CL1, CYBA, CYFIP2, CYRIA, CYSTM1, DAAM2, DACT3, DAZAP2, DBI, DBNDD2, DCTN1, DCTN5, DDAH1, DDIT4, DDN, DDX17, DDX5, DENND5A, DGKZ, DHCR24, DHCR7, DIP2B, DKK3, DLG2, DLG4, DNAJA1, DNAJA4, DNAJB1, DNAJB2, DNAJC6, DNM1, DOCK9, DPYSL2, DPYSL3, DST, DTNA, DYNC1H1, DYNC1LI2, DYNLL2, EDIL3, EDNRB, EEF1A1, EEF1A2, EEF1B2, EEF2, EEIG1, EFHD1, EFHD2, EFR3A, EIF1, EIF4A2, EIF4G1, EIF4G2, EIF4H, EIF5, EIF5A, ELAVL3, ELFN2, ELK1, ELMO1, ELOVL5, EMC10, ENC1, ENO1, ENPP2, ENSA, EPB41L1, EPDR1, ERBIN, ERMN, EVI2A, EVL, EZR, FABP3, FADS2, FAIM2, FAM107A, FAM107B, FAM131A, FAM168A, FAM171A1, FAM171B, FASN, FBXL16, FBXO2, FBXO44, FBXW7, FCER1G, FCGBP, FCGR3A, FEZ1, FKBP1A, FKBP5, FLOT1, FMNL2, FRRS1L, FSCN1, FTH1, FTL, FXR1, FXYD6, GABRA5, GABRB3, GALNT16, GALNT17, GAPDH, GAS7, GDA, GDI1, GFAP, GHITM, GIT1, GJA1, GLS, GLUL, GMFB, GNAI1, GNAO1, GNAQ, GNAS, GNAZ, GNG2, GNG7, GOLGA7, GOLGA7B, GOLM2, GPI, GPM6A, GPM6B, GPR37, GPRC5B, GRIA1, GRIA2, GRIA3, GRIN1, GRIN2B, GRM5, GRN, GSN, GTF2I, GTF3A, GTF3C1, GUCY1B1, H2AZ2, H3-3A, HAPLN2, HDLBP, HEXIM1, HHATL, HID1, HINT3, HIPK2, HK1, HLA-A, HLA-B, HLA-C, HLA-DPA1, HLA-DRA, HLA-DRB1, HLF, HNRNPA1, HNRNPA2B1, HNRNPA3, HNRNPC, HNRNPDL, HNRNPH1, HNRNPH3, HNRNPK, HNRNPU, HOPX, HPCA, HPCAL4, HRAS, HSP90AA1, HSP90AB1, HSP90B1, HSPA1A, HSPA2, HSPA4, HSPA5, HSPA9, HSPB1, HSPB8, HSPD1, HSPE1, HSPH1, ICAM5, ID4, IDS, IFI6, IFITM3, IFNGR1, IGFBP5, IGFBP7, IGSF8, IP6K2, IPO13, IPO7, IQSEC1, IQSEC2, IRF2BP2, IRS2, ITGB2, ITGB8, ITM2B, ITM2C, ITPK1, ITPKB, ITPRID2, JAM3, JPH4, JUND, KAT2A, KCNAB2, KCNJ10, KCNJ9, KCNK1, KCNMB4, KCNQ2, KCTD12, KIAA0513, KIAA0930, KIF1A, KIF1B, KIF1C, KIF3C, KIF5A, KIF5B, KIF5C, KLC1, KLHL2, KNDC1, KRTCAP2, LAMP1, LAMP2, LAPTM5, LARP1, LARP6, LDHA, LHX2, LIFR, LIMCH1, LIN7C, LINGO1, LMO4, LMTK1, LNPEP, LONRF2, LPAR1, LPCAT4, LRP1, LRP11, LRPAP1, LRRC4B, LSAMP, LY6H, LZTS3, MACF1, MAG, MAOB, MAP1A, MAP2, MAP2K1, MAP4, MAP4K4, MAP7D1, MAPK1, MAPK3, MAPK8IP1, MAPK8IP2, MAPK8IP3, MAPRE2, MAPRE3, MAPT, MARCKS, MARCKSL1, MAST3, MAT2A, MAZ, MBNL2, MBOAT7, MBP, MEIS3, MFSD6, MGAT3, MGST1, MID1IP1, MIF, MMD, MOB1B, MOBP, MOG, MORF4L1, MORF4L2, MPDZ, MRTFB, MT-ATP6, MT-ATP8, MT-CO1, MT-CO2, MT-CO3, MT-CYB, MT-ND1, MT-ND2, MT-ND3, MT-ND4, MT-ND4L, MT-ND5, MT-ND6, MT1X, MT2A, MT3, MTCH1, MTPN, MTURN, MXI1, MYL6, MYO5A, MYRF, NAP1L1, NAPA, NAPB, NCAM1, NCAM2, NCAN, NCKAP1, NCS1, NDFIP1, NDRG1, NDRG4, NECAB1, NECAB2, NELL2, NEUROD2, NFASC, NFIB, NFIC, NFKBIA, NGRN, NICOL1, NKX6-2, NLGN2, NLGN3, NLRP1, NME4, NOMO1, NPC2, NPDC1, NPTN, NPTX1, NPTX2, NPTXR, NPY, NQO1, NR1D1, NR2F1, NRCAM, NRGN, NRXN2, NSF, NSG2, NSMF, NUCB1, NUCKS1, NUCLEOLIN, NUDT3, NUDT4, NUPR1, OAZ1, OGFRL1, OLFM2, OLIG1, OLIG2, OPA1, PABPC1, PABPN1, PACSIN1, PADI2, PALM, PAPOLA, PARP1, PCBP1, PCBP2, PCDH9, PDE1A, PDE2A, PDE4DIP, PDIA6, PDXK, PDZD4, PEA15, PEG10, PEX5L, PFKP, PFN1, PGBD5, PGM2L1, PGRMC1, PHACTR3, PHB1, PHF24, PHLDA3, PHYHIP, PICALM, PIK3R1, PIK3R2, PIP4K2A, PIP4K2B, PITHD1, PKIA, PKM, PKP4, PLAAT3, PLAAT4, PLD3, PLEKHB1, PLEKHH1, PLLP, PLP1, PLPPR2, PLPPR4, PLTP, PLXNB1, PMP2, PNMA8A, PNPLA6, POLR2F, POLR2L, POU3F2, PPA1, PPDPF, PPFIA3, PPIA, PPIB, PPP1CB, PPP1CC, PPP1R14A, PPP1R16B, PPP2CA, PPP2CB, PPP2R1A, PPP2R2C, PPP3CB, PPP3R1, PRDX1, PREPL, PREX1, PRKACB, PRKAR1A, PRKAR1B, PRKCG, PRKCSH, PRMT2, PRNP, PRPS1, PRRC2B, PRRT1, PRUNE2, PSAP, PSAT1, PSD2, PSD3, PTEN, PTGES3, PTMA, PTMS, PTOV1, PTP4A2, PTPA, PTPRA, PTPRT, PTPRZ1, PUM1, PXK, QDPR, QKI, RAB11FIP3, RAB11FIP4, RAB21, RAB2A, RAB5B, RAB6B, RAB7A, RAC1, RACK1, RAD23B, RANGAP1, RAP1A, RAP1GAP, RAP2A, RAPGEF4, RAPGEF5, RASD1, RASSF2, RBM26, RBM4, RDH11, RHBDD2, RHOA, RHOQ, RMND5A, RNASE1, RNASET2, RNF11, RNF130, RNF146, RPL11, RPL13, RPL13A, RPL18, RPL18A, RPL19, RPL23, RPL27, RPL27A, RPL28, RPL29, RPL30, RPL31, RPL32, RPL37A, RPL39, RPL4, RPL5, RPLP0, RPLP1, RPLP2, RPRD1A, RPS11, RPS15, RPS16, RPS17, RPS18, RPS19, RPS2, RPS23, RPS28, RPS3, RPS5, RPS6, RPS8, RPSA, RTL8C, RTN1, RTN3, RTN4, RTN4R, RUFY3, RUNDC3A, RUSC2, S100A10, S100A11, S100A6, SAFB, SAMHD1, SARAF, SASH1, SBDS, SCD, SCD5, SCN3B, SCOC, SDCBP, SECISBP2L, SELENOI, SELENOP, SELENOW, SEMA4D, SEMA6B, SEPTIN2, SEPTIN3, SEPTIN4, SEPTIN7, SEPTIN8, SERF2, SERINC1, SERINC3, SERPINA3, SET, SFPQ, SGK1, SH3BGRL3, SH3GL2, SH3GL3, SHANK3, SHTN1, SIK3, SIN3B, SIRPA, SIRT2, SLAIN1, SLC12A5, SLC17A7, SLC1A3, SLC23A2, SLC25A22, SLC25A23, SLC38A2, SLC3A2, SLC44A1, SLC5A3, SLC6A8, SLC7A5, SLC8A2, SLC9A6, SLIT1, SMARCD3, SMIM13, SMIM29, SNAP25, SNAP91, SNCA, SNCG, SNX27, SNX3, SOD1, SOD2, SORBS2, SORT1, SOWAHA, SOX10, SOX8, SPART, SPIN1, SPINT2, SPOCK1, SPOCK2, SPP1, SPPL3, SPRED1, SPRYD3, SPTBN1, SQSTM1, SRCIN1, SREBF2, SRRM2, SRSF6, SSBP3, SSNA1, SSU72, STARD10, STARD7, STAU1, STIP1, STMN1, STMN2, STMN3, STMN4, STUM, STX1A, STX1B, STXBP1, SUB1, SUGT1, SULT4A1, SUMO2, SUMO3, SUN2, SURF4, SV2A, SV2B, SYN1, SYN2, SYNGR1, SYNJ2, SYNPO, SYP, SYT1, SYT7, TACC1, TAFA5, TAGLN3, TBCB, TCF4, TECR, TEF, TF, TGOLN2, THRA, THRB, THY1, TIMP2, TKT, TLE5, TM9SF2, TMBIM1, TMBIM6, TMCC2, TMED7, TMED9, TMEFF2, TMEM130, TMEM132A, TMEM151A, TMEM158, TMEM165, TMEM230, TMEM245, TMEM47, TMEM50A, TMEM59, TMEM59L, TMSB10, TMSB4X, TNPO2, TNR, TOLLIP, TP53INP2, TPD52L1, TPI1, TPPP, TPT1, TRIM2, TRIM8, TSC22D4, TSPAN3, TSPAN7, TSPO, TSPYL1, TSPYL4, TTC3, TTC9B, TTYH2, TTYH3, TUBA1A, TUBA1B, TUBB, TUBB4A, TYRO3, TYROBP, UBA1, UBA52, UBB, UBE2K, UBE2Z, UBTF, UCHL1, UGT8, UHMK1, UQCC2, USP22, USP54, VAPA, VIM, VSIG4, VXN, WAC, WASF3, WDR6, WDR82, WNK1, WSB2, XPO1, YBX1, YWHAB, YWHAE, YWHAG, YWHAH, YWHAQ, YWHAZ, YY1, ZBTB18, ZBTB44, ZBTB7A, ZCCHC24, ZEB2, ZFAND5, ZMIZ1, ZNF483, ZYG11B

Column: 40478_2022_1494_MOESM7_ESM.xlsx-AD_downregulated_14_genes-Unnamed_1
Genes (12): CARTPT, COX7A1, DEPP1, ENHO, ETNPPL, GAD1, GADD45B, HBA2, HBB, S100B, SNORC, VWF

Column: 40478_2022_1494_MOESM7_ESM.xlsx-14_datasets-14_previously_published_AD-related_gene_lists
Genes (101): AGO1, AGO3, AMBRA1, ANAPC16, ANAPC5, ARRB1, ATF6B, ATG16L2, ATM, BCL10, BCL2, CACNB2, CAPN1, CARD8, CBX2, CCND1, CD40, CDC14A, CDK6, CDKN2C, CEBPB, CFLAR, CHMP5, CSK, CTSS, CXCL12, CYCS, EGFR, EHMT1, EPOR, ERBB4, ERC1, ETS1, FGF1, FGFR1, FZR1, GAB1, GATA4, GNA12, GNG12, H1-2, H2AZ2, HGF, HIF1A, HMGB1, IGF1R, IL17RD, IL1R1, IL6R, IL6ST, IRAK4, ITPR2, JAK1, JUN, KDM6B, KSR1, LMNA, LMNB1, MAP3K11, MAP3K5, MAP4K4, MAP4K5, MAVS, MDM4, MTMR14, NLRC5, NTRK2, PAK2, PCBP2, PDGFRA, PLCG1, PLCG2, PPP2R1B, PPP2R5C, PRKACA, PRKRA, PSMB9, RAF1, RB1, RBBP4, RBL2, RNF216, RPS6KA2, RRAS, SFN, SP1, SPTBN1, SQSTM1, STAT3, STAT5A, STK11, SUZ12, TGFB3, TNFRSF10B, TNFRSF13C, TNFRSF1B, TNIK, TNRC6B, UBE2D3, XIAP, YWHAH

Column: 40478_2022_1494_MOESM7_ESM.xlsx-14_datasets-Unnamed_1
Genes (197): ACTB, ACTN2, AGO4, AKT3, AMBRA1, ANAPC10, ARRB2, ATR, AVEN, BCL2L10, BCL2L2, BDNF, BRAF, BTC, CACNA1A, CACNA1B, CACNA1D, CACNA1E, CACNB2, CACNB3, CACNB4, CACNG1, CACNG3, CACNG4, CAMK2B, CAMK2D, CAMKK2, CARD14, CCL13, CCNA1, CCNB2, CDC23, CDC26, CDC27, CDC42, CDC42EP3, CDK1, CDK6, CDKN2A, CNKSR2, CTSC, CTSW, CXCL8, CYCS, CYLD, DFFA, DLG1, DLG2, DLG3, DNM1L, DUSP4, DYNLL1, DYNLL2, EHMT2, EIF2S1, ENDOG, EP400, EPOR, ETS2, FAF1, FGB, FGF10, FGF3, FGFR2, FGFR4, FLT1, FLT4, GATA4, GFRA2, GFRA3, GFRA4, GHITM, GZMH, H1-1, H2AZ1, H2BC13, H2BC3, H3C1, HMGA2, HSPA14, IFIH1, IFNG, IGBP1, IGF1, IGF1R, IL3, IL4, ITGA2B, JAK1, KALRN, KITLG, KLB, KSR1, LAMTOR2, LAMTOR3, LBP, LIN37, LRRC7, LTBR, LY96, MADD, MAP2K1, MAP2K2, MAPK1, MAPK10, MAPK14, MAPK8, MAPK9, MAPKAPK5, MCL1, MET, MTOR, MYBL2, NCOA3, NEFL, NF1, NGFR, NLRX1, NMT1, NRG3, OTUD5, PAK1, PAK3, PDPK1, PGAM5, PHC3, PIK3R4, PIN1, PLCG2, PPIA, PPP2CA, PPP2R1A, PPP2R5E, PPP3R1, PRKACB, PRKCA, PRKCB, PRKCE, PSMA3, PSMA5, PSMB3, PSMB4, PSMB5, PSMB6, PSMB7, PSMC2, PSMC4, PSMD11, PSMD13, PSMD14, PSMD4, PSMD6, PSMD7, PSMD8, PSME4, PTGS2, RAC1, RAD50, RAP1A, RASA1, RASA3, RASGRF2, RASGRP4, RASSF5, RBBP4, RBX1, RHEB, RNF216, RNF31, RPS27A, RPS6KA3, SFN, SNAP29, SPATA2, SPTAN1, SPTBN4, SRC, STAT1, STAT4, TBK1, TERF2, TGFBR1, TIRAP, TNFRSF10C, TNFSF13B, TNRC6C, TRAF5, TRAF6, TXN, UBB, UBE2D2, UBE2K, UVRAG, VDAC3, YWHAH, YWHAQ, YWHAZ

Column: 40478_2022_1494_MOESM7_ESM.xlsx-14_datasets-Unnamed_2
Genes (176): ABL1, ADA, AEBP1, AGFG2, ANAPC16, ANLN, ANP32B, APLNR, APOC1, ARHGEF10L, ASCL1, ATP11C, ATP6V0E1, AZGP1, BGN, CAVIN1, CD81, CD99, CDK2AP1, CDKN2C, CEBPD, CLASRP, CLDN5, COPZ2, CRTAP, CRY1, CSRP1, CTDSP1, DDB2, DDIT4L, DNAJC1, DTNA, DUSP1, E2F4, EFEMP2, EFHD1, EHMT1, EIF4EBP1, ERBIN, EZR, FAM107A, FAM107B, FAM181B, FAM222A, FCGRT, FXYD3, FXYD5, GAREM2, GFAP, GGT5, GMPR, GNA12, GYPC, HDAC1, HEATR5A, HEY2, HHATL, HMBOX1, HOMER3, HS1BP3, HSCB, HSD11B2, IGF2BP2, IL17RB, INHBB, ISYNA1, ITPKB, KANK2, KCNE4, KDSR, KIAA0930, KIF1C, KIF5B, KLF15, KPTN, LAPTM4A, LATS2, LBR, LDLRAP1, LEAP2, LHPP, LRATD2, LTBP2, LYG1, MAFF, MAP3K11, MAP4K5, MAPKAPK2, MAX, MCM7, MID1IP1, MT3, MYOT, NASP, NEK7, NFATC4, NFIA, NFKBIA, NME4, OLIG1, OSBPL7, OTOS, PABPC1L, PADI2, PDGFRB, PGLS, PHF21A, PHYHD1, PLCD3, PLEKHB1, PLIN2, PLXNB1, POPDC1, POU3F2, PPFIBP2, PPM1B, PTBP1, PTH1R, PXDC1, RAB13, RAP1A, RBPMS, RFX2, RFX4, RGMA, RHOQ, RIPOR3, RNF135, RPS6, SAFB2, SCAMP2, SERPINB6, SIRT1, SLAIN1, SLC25A18, SLC27A1, SLC43A3, SLC4A11, SLC6A12, SLC7A2, SMARCC1, SMOX, SOX12, SOX8, SPACA6, SRSF4, SSH3, ST6GALNAC3, STEAP3, STON2, SYDE1, TCF3, TCIRG1, TEPSIN, TFEB, TGFB1I1, THBS2, TMC6, TMEM176A, TMEM216, TNIP2, TOB1, TPD52L1, TPM2, TPRN, TRIM4, TRIM8, TRIP10, TSPO, TWSG1, VAT1, WWC3, ZCCHC24, ZIC1, ZIC2, ZNF652

Column: 40478_2022_1494_MOESM7_ESM.xlsx-14_datasets-Unnamed_3
Genes (273): ACO2, ACP1, ACTR10, ACTR2, ADCY1, ADTRP, AKAP6, ALAS1, ANKMY2, ANO3, AP2A1, ARF3, ARFGEF3, ARHGEF9, ASTN1, ATCAY, ATL1, ATP5F1B, ATP5PB, ATP6AP1, ATP6V1D, ATP9A, ATR, ATRN, ATXN10, BCAT1, BDNF, BEX5, BMPER, BMPR2, BRMS1L, BRWD1, BTF3L4, C12orf43, C14orf132, CA10, CAMK2D, CAMK4, CAP2, CAPRIN2, CD47, CD99L2, CDC40, CDH10, CDH8, CDK20, CFAP263, CHCHD6, CHM, CLCN4, CLSTN3, CLTC, COA1, COG1, COPS4, CSNK2A1, CUL2, CYP4X1, DDX25, DGKB, DLD, DNAJC6, DNM1L, DPP8, DYNC1H1, DYNC1LI1, EEIG2, EIF4H, EMC1, ENTPD3, EOLA1, EPHA5, EPM2AIP1, ERICH3, EXOC6, F8, FBXL2, FGF12, FHOD3, FIG4, FRMPD4, FTO, FXYD6, GABARAPL1, GAS7, GCNT1, GDA, GDAP1, GLRA3, GNG2, GNG3, GPRASP1, GRIA3, GRIN3A, GRM8, GUCY1B1, HACL1, HECTD4, HECW1, HIVEP2, HMGCLL1, HSPB3, IARS1, ICE1, ITFG1, KCNQ3, KIAA0319, KIFBP, KLHL12, KLHL42, KLK7, LANCL1, LANCL2, LARGE1, LGALSL, LNX1, LRRC49, LRRC4C, LRRTM1, MAGEH1, MCM4, METAP1, MLIP, MMGT1, MRPL1, MSH2, MTMR9, MTX3, MYCBP2, MYH10, NALCN, NAV3, NBEA, NCALD, NDFIP1, NDFIP2, NDUFS4, NECAP1, NELL1, NETO1, NIPSNAP1, NMNAT2, NNT, NRCAM, NRG3, NRN1, NRXN3, NSG2, NUP50, NWD2, OAT, OGA, OLFM3, OPA1, OPN3, OXCT1, PAFAH1B1, PAK1, PAM, PARM1, PCCB, PCLO, PCSK1, PCYOX1L, PFKM, PGAM1, PI4KA, PID1, PITPNB, PJA2, PKIA, PLBD2, PLCB1, PLCL2, PLPPR4, PNMA2, PNMA8A, POLR2B, POLR3C, PPEF1, PPIP5K1, PPM1L, PPP2R2C, PPT1, PRKCE, PRPS1, PSMD1, PTPN3, PTPRO, RAB11A, RAB3B, RAB3C, RAD1, RGS4, RGS7, RIMS1, RMND1, RNMT, RPH3A, RRAGB, RTL6, RTN1, RUSF1, SC5D, SCG2, SCN3B, SELENOI, SEPHS2, SERPINI1, SERTM1, SGIP1, SHISAL1, SLC25A44, SLC25A46, SLC2A13, SLC35B4, SLC39A10, SLC6A15, SLC6A17, SLITRK5, SMIM17, SPARCL1, SPHKAP, SPIN1, SRPK2, SRSF12, STAU2, STX12, SUSD1, SVOP, SYNGR1, SYNJ1, SYP, SYT1, TAF9B, TARBP1, TBC1D9, TDRKH, TENM2, THNSL1, TLN2, TMEM132B, TMEM132D, TMEM200A, TOMM70, TOR1A, TOX4, TRAP1, TRUB1, TSPYL5, TUB, TUBA1B, TUBA4A, TUBB2A, TUSC3, UBQLN1, UBR3, UNC13A, UQCRC2, USP11, VCP, VPS35, VPS41, VPS50, VTA1, WARS1, XKR4, XRCC6, ZCCHC12, ZDHHC15, ZDHHC23, ZNF215, ZNF449

Column: 40478_2022_1494_MOESM7_ESM.xlsx-14_datasets-Unnamed_4
Genes (1143): A4GALT, AAK1, AATF, ABCA1, ABCC4, ABHD15, ABHD4, ABHD5, ABL1, ACACB, ACAD11, ACADVL, ACIN1, ACSBG1, ACSL1, ACSL5, ACTL6A, ACTR1B, ADAMTS2, ADD3, ADGRG1, ADGRL4, ADH1B, ADIPOR2, ADORA3, AEBP1, AFF1, AGFG1, AGFG2, AGTPBP1, AHCTF1, AIDA, AKAP8L, AKIRIN1, ALOX5AP, ALPG, ANAPC16, ANGPT1, ANGPT2, ANGPTL4, ANKFY1, ANKRD10, ANKRD49, ANKZF1, ANO2, ANTXR1, ANTXR2, ANXA2, ANXA3, ANXA5, AP1G2, AP3M1, APAF1, APBA3, APPL2, AQP4, ARAF, ARAP1, ARHGAP17, ARHGAP30, ARHGAP31, ARHGAP42, ARHGAP45, ARHGAP5, ARHGAP6, ARHGEF10, ARHGEF6, ARID1A, ARID5B, ARMC3, ARPC1B, ARRDC2, ASIP, ASPH, ASXL1, ATAD2B, ATF7IP, ATG4A, ATL3, ATM, ATOH8, ATP11C, ATP6V0E1, AUP1, B4GALT1, B4GALT4, B4GALT5, BACE2, BACH1, BAG3, BAZ1A, BAZ2B, BBS2, BBX, BCAT2, BCL2, BCL3, BCL6, BDH2, BGN, BHLHE23, BLOC1S5, BMP2K, BNIP2, BOC, BTG1, C1QA, C1QC, C1QTNF5, C1R, C1orf162, C1orf198, C20orf141, C2CD2, C3orf38, C4A, C4B, CADM1, CALCOCO2, CALD1, CALML4, CAPN2, CAPN7, CAPS, CAPZB, CARD6, CARHSP1, CASC3, CASP1, CASP4, CASP6, CASP7, CAVIN1, CBFB, CBLB, CCDC102A, CCDC142, CCDC174, CCDC50, CCDC69, CCDC88B, CCDC93, CCNL1, CD163, CD2AP, CD302, CD44, CD59, CD81, CDA, CDC14A, CDH26, CDIP1, CDK19, CDK2, CDK2AP2, CDKN2C, CDS2, CEBPB, CEBPD, CEMIP2, CENPQ, CEP112, CEP135, CEP350, CFAP96, CFB, CFH, CFHR1, CFI, CFLAR, CGB2, CHD1, CHDH, CHKA, CHST14, CHST3, CHST6, CHSY1, CIC, CLCN7, CLEC18A, CLEC18C, CLEC2B, CLIC1, CLK1, CLK3, CLMN, CLMP, CLU, CMTM3, CMTM6, CNN2, CNNM3, CNOT2, CNTRL, COL27A1, COL8A2, COLGALT1, CP, CPM, CPNE3, CPQ, CPT1B, CRB2, CREB3L2, CROCC, CRTC2, CRTC3, CRYZL1, CSRP1, CTBP2, CTC1, CTDSP2, CWC22, CYBA, CYBRD1, DAAM1, DBI, DCAF12, DCLRE1C, DDAH2, DDIT4, DDIT4L, DDR1, DDR2, DDX17, DDX39A, DENND4C, DENND6A, DGCR6, DGKG, DHRS3, DIP2C, DIPK2B, DLC1, DLEC1, DLL4, DNA2, DNAAF5, DNAJB6, DNAJC1, DNHD1, DNM2, DOCK4, DOCK6, DOK1, DOK3, DOT1L, DPP9, DPY19L4, DPYD, DPYSL2, DRAM1, DSC2, DSE, DST, DTNA, DTX2, DTYMK, DUSP18, DUX4, DVL2, DYNLT1, EEF1AKMT3, EEF1D, EEF2K, EFCAB14, EFHD1, EFNA1, EFNA4, EGLN1, EHD1, EHMT1, ELF1, ELK1, ELK3, ELL, ELMOD3, ELOVL7, EMILIN1, EMILIN2, EMP1, EMP2, EMP3, EMSY, EMX2, ENAH, ENDOD1, ENTR1, ENTREP1, EPCIP, EPHA2, EPHB4, EPHX1, EPM2AIP1, EPS8, ERBIN, EVA1B, FAAP20, FAM107A, FAM111A, FAM167B, FAM181B, FAM53B, FAM89A, FAN1, FANCC, FANCE, FBLN1, FBXL7, FBXO25, FBXO30, FBXO8, FCER1G, FCGR2A, FCGRT, FCHO2, FCHSD2, FCN3, FDFT1, FERMT2, FERMT3, FGF2, FGFR1, FGFR1OP2, FGFRL1, FGR, FKBP14, FKBP5, FLI1, FMNL2, FNDC3B, FOXO1, FOXO3, FOXO4, FSTL1, FXYD3, FXYD5, FYB1, FYCO1, FYN, FZD5, FZD7, GAB1, GABPA, GALM, GALNT7, GDPD3, GEM, GFAP, GIMAP4, GIMAP5, GJA1, GJA4, GKAP1, GLRX3, GMPR, GNA13, GNG12, GNG5, GNG5B, GNPTAB, GNRH1, GPBP1L1, GPC4, GPM6B, GPR146, GPR4, GPSM3, GRAMD1C, GRAMD2B, GSDMD, GTF2IRD1, GUCA2A, GUSB, GYPC, H1-2, H2AJ, H2BC26, HAP1, HBP1, HCLS1, HDAC1, HDAC7, HDGF, HEATR5A, HEBP2, HERC5, HEXD, HGF, HIF1A, HIF3A, HIPK3, HLX, HMG20B, HNRNPF, HNRNPUL1, HPS3, HS1BP3, HSD11B2, HSD17B1, HSD17B4, HSPB1, HSPB2, HVCN1, ICAM2, ICE2, ID3, IFI30, IFITM1, IFITM2, IFITM3, IFNGR1, IFNLR1, IFT140, IGDCC4, IGF1R, IGF2BP2, IGF2R, IKBIP, IKBKB, IKZF2, IL10RA, IL13RA1, IL15RA, IL17RB, IL18, IL1R1, IL1RAPL1, IL27, IL3RA, IL4R, IL6ST, ILK, INHBB, INPP5D, INPPL1, INSR, INTS9, IQGAP1, IRAG1, IRAK3, IREB2, IRF2, IRF2BP2, IRF7, IRS2, ITGA2B, ITGA5, ITGA6, ITGB1, ITGB4, ITGB5, ITGB8, ITPKB, ITPR2, ITPRID2, ITPRIPL2, ITSN2, JUP, KANK1, KANK2, KANSL1L, KAT6A, KATNA1, KCNMB4, KCNN3, KDELR2, KDM2A, KDM5A, KDSR, KHNYN, KIAA0930, KIAA1958, KIF1B, KIF7, KLF15, KLHL21, KLHL24, KLHL6, KMT2A, KMT2E, KRABD2, KRTAP5-1, KTN1, LAMA5, LAMB2, LAMC1, LAMP2, LAPTM4A, LAPTM5, LARP7, LAT2, LATS2, LAX1, LBR, LCA5, LCE2C, LCP1, LEAP2, LEMD2, LEPR, LGI4, LGR4, LHFPL2, LILRA2, LILRB3, LIMK2, LIN9, LONRF3, LOXL2, LPIN1, LPP, LRCH4, LRIG1, LRP10, LRP4, LRR1, LRRC1, LRRC32, LRRC37B, LRRC8A, LSS, LTBP3, LTBR, LYAR, LYG1, LZTS2, MACF1, MAD1L1, MAF1, MAFF, MAML1, MAML2, MAN2B1, MAP3K20, MAP3K3, MAP3K5, MAP3K6, MAP3K8, MAPKAPK2, MAPRE1, MAT2A, MAVS, MAX, MBD6, MBNL1, MCFD2, MCL1, MCM3AP, MECOM, MED12, MED13, MED13L, MED23, MED28, MEGF10, MEIS2, METTL25B, MFNG, MGA, MGAT1, MIA, MICA, MICAL3, MICALL2, MID1IP1, MITD1, MKLN1, MLKL, MMEL1, MMRN2, MOB3C, MORC2, MOV10L1, MPST, MPZL2, MS4A14, MS4A6A, MS4A7, MSH6, MSN, MSR1, MSX1, MT1E, MT1H, MT1M, MT1X, MT2A, MTA2, MTM1, MTMR11, MTMR3, MXI1, MYD88, MYH7B, MYH9, MYO1F, MYOF, MYOT, N4BP1, N4BP2L2, NAA16, NACC2, NBPF11, NBPF15, NCAM1, NCF4, NCOA1, NCOA2, NDRG1, NECAP2, NEDD4, NEK9, NELFA, NELFCD, NEO1, NES, NFAT5, NFATC1, NFATC2, NFATC3, NFE2L2, NFIA, NFKB1, NFKB2, NFKBIA, NFKBIZ, NGLY1, NHEJ1, NHLRC2, NIBAN2, NINJ1, NIPSNAP3B, NOAZFP, NOP2, NPC2, NPFF, NPRL3, NRP2, NUMA1, NUP160, NUP188, NUP205, NUP98, NUPR1, NXN, ODAD3, OGFRL1, OR2T2, ORAI1, OSBPL11, OTUD4, P3H1, P3H2, P3H4, PACSIN2, PAGR1, PALLD, PAN2, PARD3, PARP16, PARP9, PARVG, PATL1, PAXIP1, PBX3, PCBP2, PCF11, PCMTD1, PCTP, PCYT1A, PDE4DIP, PDGFA, PDGFRB, PDLIM1, PDLIM4, PDLIM5, PDS5A, PEAR1, PECAM1, PELI1, PER1, PFDN6, PFKFB3, PGM3, PHACTR4, PHB1, PHC2, PHETA1, PHF10, PHF19, PHF2, PHF21A, PHF21B, PHF8, PHKA2, PHYHD1, PIDD1, PIEZO1, PILRA, PLA1A, PLAGL2, PLBD1, PLCE1, PLCG1, PLEKHA4, PLEKHA7, PLEKHF1, PLEKHF2, PLEKHM1, PLIN2, PLIN3, PLOD1, PLOD2, PLOD3, PLPP1, PLPP5, PLSCR4, PLTP, PLXNB1, PMP22, PNISR, PNP, PNPT1, PNRC1, POGZ, POLA1, POLH, PPARA, PPFIA1, PPP1R10, PPP1R14B, PPP1R18, PPP1R3B, PPP2R1B, PPP4R1, PPP4R2, PPP6R3, PRELP, PREX1, PRKCH, PRKD3, PRKX, PRP4K, PRR14, PSIP1, PSMG4, PTAR1, PTBP1, PTPN13, PTPN2, PTPN21, PTTG1IP, PXDC1, PXN, PYGL, RAB12, RAB13, RAB20, RAB27A, RAB29, RAB33B, RAB3IL1, RAD52, RAF1, RALGDS, RAMP1, RAP1A, RAPGEF3, RASL12, RASSF8, RBBP6, RBM14, RBM17, RBM38, RBM39, RBM48, RBM6, RBMS2, RBPJ, RBPMS, REEP4, RELA, RELL1, RESF1, REV3L, RFTN2, RFX1, RFX4, RGCC, RGL2, RGL3, RHBDF1, RHBDF2, RHOBTB3, RHOC, RHOQ, RIMKLB, RIMOC1, RIN2, RIN3, RIPOR3, RNASET2, RNF130, RNF135, RNF19A, ROM1, RORA, RP2, RPGR, RPS16, RPS27, RPS27L, RPS3, RPS6KA1, RREB1, RSAD1, RUFY1, RUFY3, RUNX3, RXRA, S100A10, S100A11, S100A4, S100A9, S1PR3, SAFB2, SAP30L, SASH1, SAV1, SBNO2, SCAF11, SCGB1A1, SCIN, SCRIB, SCX, SDCCAG8, SEC11A, SEC14L1, SEC61A1, SELL, SEMA3F, SERPINA3, SERPINB6, SERPING1, SERTAD1, SERTAD3, SF3B1, SGF29, SGK1, SH3BP4, SH3PXD2B, SH3TC1, SIPA1, SIX5, SLA, SLC15A3, SLC16A4, SLC16A9, SLC1A5, SLC22A23, SLC22A5, SLC25A1, SLC25A20, SLC25A30, SLC26A6, SLC2A1, SLC38A2, SLC39A1, SLC39A12, SLC3A2, SLC43A1, SLC43A3, SLC4A11, SLC4A2, SLC52A3, SLC71A2, SLC7A2, SLC7A7, SLC9A9, SLCO4A1, SLFN11, SMAD4, SMAD5, SMC3, SMG5, SMG6, SMIM3, SMN1, SMO, SMOC1, SMOX, SMPD4, SMTN, SNAP23, SNRNP48, SOAT1, SOCS4, SORBS1, SORT1, SOS1, SOWAHC, SOX13, SOX9, SP110, SPARC, SPART, SPATA13, SPECC1, SPECC1L, SPEN, SPP1, SPR, SQOR, SREK1, SRGAP1, SRGN, SRPX, SRRM2, SRSF1, SRSF10, SRSF4, SSBP2, SSH2, ST6GALNAC3, STAG1, STARD8, STAT3, STAT5A, STAT5B, STEAP3, STK10, STK3, STK38, STK4, STOM, STON1, STX10, STX11, STX2, STXBP4, SUN2, SWAP70, SYNC, SYNGR2, SYNM, SYTL4, SZRD1, TAB2, TAF1C, TAF3, TAF4, TAF8, TANC1, TAPT1, TASOR, TBC1D1, TBC1D14, TBC1D2B, TBL1X, TBX15, TBX3, TCF3, TCF7L1, TCF7L2, TCIRG1, TCL1B, TEAD1, TEAD2, TEP1, TGFB2, TGFBR3, TGIF1, THOC1, THOC2, TIA1, TIMP3, TIPARP, TJP1, TJP2, TLCD2, TLN1, TLR2, TM4SF1, TM9SF1, TMBIM6, TMCO4, TMEM106A, TMEM120A, TMEM123, TMEM150A, TMEM170A, TMEM176A, TMEM176B, TMEM216, TMEM39A, TMEM43, TMT1A, TMT1B, TMX1, TNFRSF10B, TNFRSF10C, TNFRSF10D, TNFRSF11B, TNFRSF1A, TNFRSF1B, TNFRSF6B, TNIP2, TNKS2, TNPO1, TNRC6A, TNS1, TNXB, TOB1, TOB2, TOP1, TOPORS, TOR4A, TP53INP1, TPD52L1, TPD52L2, TRABD, TRAF3IP2, TRAF7, TRAM1, TRAM2, TRIM21, TRIM22, TRIM38, TRIM47, TRIM5, TRIM56, TRIP10, TRIP4, TRIP6, TRNAU1AP, TRPM7, TRPS1, TSLP, TSPO, TSSK3, TTC28, TTC31, TTC36, TTC38, TTC7A, TUBB6, TUG1, TUT7, TXNDC5, TXNIP, TYK2, UBALD2, UBR5, UBTD1, UHRF1, UIMC1, ULK2, UNC119B, UNG, USP24, USP3, USP54, UXT, VAMP5, VAMP8, VANGL2, VASP, VAT1, VCAN, VEZF1, VGLL4, VIM, VPS13C, VPS13D, VPS54, VSIG10, VSIG4, VSIR, VSTM4, VTI1A, WAPL, WASF2, WDFY2, WDR59, WDR6, WDR81, WEE1, WFS1, WIPI1, WLS, WTAP, WWC3, XKR8, XPNPEP3, XRCC3, YAP1, YARS2, YBX1, YBX3, YES1, ZBTB1, ZBTB16, ZBTB20, ZBTB5, ZC3H12C, ZC3HAV1, ZCCHC8, ZDHHC18, ZDHHC3, ZFHX3, ZFHX4, ZFP36L1, ZFYVE26, ZHX2, ZHX3, ZIC2, ZMYND8, ZNF146, ZNF175, ZNF217, ZNF384, ZNF395, ZNF397, ZNF410, ZNF438, ZNF443, ZNF558, ZNF561, ZNF565, ZNF573, ZNF587, ZNF609, ZNF638, ZNF652, ZNF655, ZNF692, ZNFX1, ZRSR2, ZSCAN22, ZSWIM8
